Paper: PMC11408867
Gene lists read by software from the paper's tables and supplementary files (Rummagene). Names were converted to human gene symbols, whatever the organism studied; row order is not kept.

Column: mmc1.docx-0-Supplementary_Table_1
Genes (11): GSK3B FGFR3 JAK1 FGFR1 MAP3K9 FYN PIM2 PDPK1 MKNK2 RIPK1 MKNK1
